Paper: PMC8829070
Gene lists read by software from the paper's tables and supplementary files (Rummagene). Names were converted to human gene symbols, whatever the organism studied; row order is not kept.

Column: DataSheet1.docx-2-Gene
Caption: Click here for additional data file
Genes (5): S100A11, LAMC2, PLPP3, DCBLD2, GAPDH
